Paper: PMC4525211 (part 1 of 3)
Source: Rummagene, which extracts columns of genes from supplementary tables. Genes are given as human symbols even where the study used another organism, and not in the table's order.

Column: ncomms8743-s7.xls-Sheet1-The_Up_and_Down_regulated_genes_from_EZH2si_and_MEG3si_were_selected_by_fold_change_2_-2
Caption: Supplementary Data 6The deregulated genes as detected by microarray after MEG3 and EZH2 downregulation in HF cells and the overlap between the MEG3 and EZH2-dependent genes
Genes (760): A2M, AAK1, ABCC4, ABCC5, ABHD6, ACKR3, ACTC1, ACTG2, ADA, ADAM12, ADAM19, ADAMTSL4, ADGRA3, ADGRB2, ADGRD1, AGFG1, AGO2, AGO4, AGTR1, AKAP12, ALCAM, ALYREF, ANAPC10, ANGEL1, ANK1, ANKH, ANKRD11, ANKRD12, ANKRD29, ANKRD44, ANO10, APCDD1L, APOBEC3F, ARHGAP20, ARHGEF4, ARID5A, ARID5B, ARNT2, ARSK, ASPHD1, ASPHD2, ATAD3A, ATF2, ATP10A, ATP11C, ATP13A3, ATP1B1, ATP2A2, ATP2C1, ATP9A, ATPAF1, AXIN2, B3GAT3, B3GNT2, B3GNT7, BAIAP2, BASP1, BCAT1, BCAT2, BCL9L, BDNF, BET1, BICD1, BICRAL, BLTP1, BLTP2, BLZF1, BMPER, BOC, BPI, BRMS1L, BTG3, C11orf96, C1QTNF3, C1orf167, C3orf52, C3orf70, C8orf76, CA11, CA12, CACHD1, CACNA1A, CACNA1C, CACTIN, CALHM6, CAND1, CAND2, CASK, CC2D2A, CCL26, CCNJ, CD36, CDC14A, CDC42EP3, CDH11, CDK14, CDK5R1, CELSR1, CELSR2, CELSR3, CERT1, CHRDL1, CHST11, CHST15, CIAO1, CIPC, CLCF1, CLDND1, CLIP3, CLOCK, CLTC, CLTRN, CMIP, CMPK2, CMTM7, CNN1, CNOT3, CNTN3, COA1, COL11A1, COL16A1, COL4A4, COL5A1, COL6A1, COL7A1, COMMD1, CORIN, COX4I1, CPA3, CPA4, CPEB4, CPM, CPNE2, CPS1, CPSF3, CPT1B, CPT1C, CPZ, CRCP, CREB5, CS, CSF2RB, CSGALNACT2, CSRP1, CSRP2, CSTPP1, CTIF, CTPS1, CUEDC1, CYB5R4, CYFIP2, CYP27C1, CYS1, DAB1, DBNDD2, DCHS1, DCLK2, DCLRE1C, DCUN1D1, DDX3Y, DDX60, DENR, DGKE, DHRS3, DHX40, DIO2, DKK2, DLGAP4, DNAJC24, DNMT1, DNPEP, DOCK10, DOCK7, DOCK9, DOK5, DPF3, DPH2, DPP8, DRAM1, DRC4, DSP, DUSP1, DUSP5, DYRK2, EDNRA, EEF2K, EFHD1, EHD3, EIF2AK2, EIF4E2, ELAPOR1, ELOVL4, ELOVL6, ELP6, EMB, EMP2, ENO2, EPB41L5, EPHA4, EPOR, EPSTI1, ERBB3, ESRRA, ETFRF1, ETV1, EVA1A, EXPH5, EZH2, FABP3, FAM110B, FAM133B, FAM135A, FAM216A, FAM24B, FAM89A, FANCC, FAR1, FBN2, FBXL17, FBXL18, FBXO17, FCRLA, FGD4, FGF1, FGF5, FGFR1, FGFR1OP2, FHOD3, FKBP11, FLI1, FLRT2, FMN2, FN1, FNDC3A, FOLR3, FOXC1, FOXO3, FOXO3B, FOXP2, FRAS1, FRY, FSCN1, FST, FZD1, FZD5, G3BP2, GAB1, GABBR1, GABRA5, GAD1, GALNT18, GART, GAS1, GATA3, GATA6, GCH1, GCHFR, GCLM, GCNT1, GDF11, GDPD5, GJA3, GKAP1, GLCE, GLS, GLUL, GNAZ, GNB1, GOPC, GPR155, GPR78, GRIA3, GTPBP1, GUCY1A1, GUCY1B1, HACD2, HADH, HAS3, HERC1, HERC4, HERC5, HERC6, HERPUD2, HIP1, HIPK3, HIVEP3, HMGN4, HMOX1, HOMER1, HORMAD1, HOXA7, HOXD11, HPSE, HRH1, HSD17B6, HSDL2, HSPA2, HSPB3, HSPB7, IAH1, ICMT, ID4, IDH2, IDH3A, IFI44, IFI44L, IFI6, IFIH1, IFIT1, IFIT2, IFIT3, IKBKB, IL10RB, IL11, IL6ST, ILF3, ING3, INPP5A, INTU, IPO11, IQCH, IQSEC1, IRAG1, IRF7, IRF9, ISG15, ITGA1, ITPR1, ITPR3, ITPRIPL1, IVNS1ABP, JAG1, JAK2, JCAD, JPH2, KANK4, KCND3, KCNMB4, KCNS3, KCNT2, KCTD15, KCTD17, KIF6, KIRREL3, KLHL2, KLHL23, KLHL42, KPNA4, KTI12, L3HYPDH, LAMA1, LAMP2, LAMTOR3, LARGE1, LARS1, LBH, LDB3, LETM2, LGALSL, LIMCH1, LIMS2, LMCD1, LMNA, LMOD1, LOC728392, LOXL1, LOXL3, LPCAT4, LRP8, LRRC8C, LRRFIP1, LSM14A, MACF1, MAF, MAFK, MAGEE1, MAMLD1, MAP2K3, MAP6, MAP6D1, MAVS, MBLAC2, MBOAT1, MCAM, MED27, MED28, MEGF9, MEST, METTL16, MEX3A, MFAP5, MFSD6, MGARP, MICAL1, MID1, MLLT11, MMP24, MORF4L2, MOSMO, MPP7, MRPS6, MSH6, MSRB3, MSX1, MTERF3, MTPN, MTSS2, MX1, MYADM, MYH2, MYOCD, MYOZ2, NALCN, NALF1, NAMPT, NAP1L3, NAV3, NCEH1, NDC1, NDFIP2, NDN, NDUFA5, NDUFAF4, NEGR1, NELFB, NEXN, NFASC, NFATC1, NFATC4, NHS, NICN1, NID1, NKX3-1, NLRP1, NME7, NOMO1, NOMO2, NOMO3, NOP16, NOTCH3, NPAS2, NPC1, NPR3, NREP, NTM, NTRK2, NUDCD1, NUDT11, NUDT15, NUP93, OAS2, OBSL1, OLFM4, OPA3, OPN5, OSBPL11, OSBPL1A, OSGIN2, P4HA2, PABIR2, PABIR3, PABPC1L, PANK3, PAQR3, PARP14, PARP9, PATJ, PBRM1, PCDH9, PCGF2, PCLO, PCSK5, PDCD2, PDE4B, PDE8B, PDGFA, PDLIM7, PDPN, PDPR, PENK, PHF11, PHF3, PHF8, PIAS2, PIGL, PIGT, PIGW, PITX2, PKNOX1, PLA2G4A, PLAG1, PLAUR, PLCE1, PLEKHH2, PLSCR1, PM20D2, PMP22, PNPT1, PODN, POGLUT2, POLE4, POLR1E, POLR3E, POM121, POM121C, PPM1L, PPP1R14B, PPP2R2B, PRDM2, PRELID1, PREX2, PRKAA2, PRKACB, PRKAR2B, PRLR, PRMT5, PROCR, PRPS1, PRR12, PRRX1, PRSS35, PRXL2B, PSMD5, PTBP3, PTGER4, PTGES, PTN, PTP4A1, PTPN21, PTPRR, PURB, PUS7, PWP2, PXYLP1, QKI, QPCT, QRSL1, RAB12, RAB14, RAB27A, RAB6A, RALGAPA2, RAP2B, RAPGEF4, RASSF4, RBM5, RBPMS, RDH11, RECK, RETREG2, RGS5, RGS7, RGS8, RHBDD1, RHOF, RHOJ, RIGI, RIPK2, RIT1, RMC1, RNASEL, RNPS1, ROBO1, RPGRIP1L, RPRD2, RPS11, RSBN1, RTF1, RUBCNL, RUFY2, RUFY3, RXYLT1, SAMD13, SAMD5, SAMD9, SAMHD1, SAR1B, SARM1, SARS2, SATB2, SCAMP1, SCG5, SCIN, SCN1B, SCN3A, SCYL3, SEC24A, SEMA3B, SEMA4F, SEMA5A, SEMA6D, SEPTIN10, SETD7, SEZ6L2, SFT2D1, SH3PXD2A, SHC4, SHISA4, SHISA5, SHOX2, SIGLEC6, SIK3, SIN3B, SIPA1, SLC11A2, SLC18A2, SLC19A1, SLC25A27, SLC25A4, SLC25A45, SLC35D1, SLC35E4, SLC36A1, SLC40A1, SLC4A8, SLC52A3, SLC71A1, SLC7A8, SMAD2, SMURF1, SNN, SNRNP27, SNX25, SNX30, SOBP, SOCS2, SOCS4, SORBS2, SOX6, SPAG1, SPAG8, SPATA2L, SPATS2L, SPCS2, SPEG, SPOCD1, SPTLC2, SPTSSA, SS18L1, SSTR1, ST3GAL6, ST6GALNAC5, STAT1, STC1, STK17B, STK26, STK32B, STRN, STX11, STX2, STX4, STX6, STXBP1, SV2A, SVEP1, SYDE2, SYNGR3, SYNPO2, SYPL2, SYS1, SYT1, SYT11, SYTL4, SYTL5, TACC2, TAFA5, TAGLN, TAOK2, TAP2, TBC1D7, TCAIM, TEAD1, TEAD2, TENM2, TGFB2, TGFBR1, TGM2, THG1L, TIMM17B, TINAGL1, TK2, TLCD1, TMEM150A, TMEM158, TMEM171, TMEM184B, TMEM200A, TMEM200B, TMEM209, TMEM35A, TMEM41A, TMEM47, TMEM50B, TMEM52B, TMEM53, TMEM87B, TMT1A, TMTC1, TNC, TNFSF12, TNRC6A, TP53I11, TPD52L1, TPST2, TRAPPC10, TRIB1, TRIM14, TRIM33, TRMT9B, TRPC3, TSPAN3, TTC13, TTC7A, UBE2G2, UBE2NL, UROS, USP15, USP38, VASH1, VCAN, VGLL4, VMA12, VSTM4, WDR36, WFDC1, WFS1, WIPF2, WNT9A, XAF1, XPR1, XTBD1, XYLT1, YBEY, YES1, YWHAH, ZBED5, ZBTB47, ZC3HAV1, ZCCHC3, ZDHHC18, ZFAND6, ZFHX3, ZFX, ZFYVE9, ZIC1, ZNF107, ZNF273, ZNF280C, ZNF365, ZNF473, ZNF587, ZNF677, ZNF710, ZNF718, ZNF785, ZNF846, ZNF92, ZNRF1, ZNRF3, ZYX

Column: ncomms8743-s7.xls-Sheet1-Unnamed_1
Caption: Supplementary Data 6The deregulated genes as detected by microarray after MEG3 and EZH2 downregulation in HF cells and the overlap between the MEG3 and EZH2-dependent genes
Genes (799): ABHD14A, ABHD5, ACTB, ACTR1A, ACTR2, ACY1, ADAM10, ADAM9, ADGRL4, AGO1, AGO3, AGPAT3, AHI1, AIP, AK4, AK9, AKR1B10, AKR1C3, ALDOB, ALG13, ALMS1, AMACR, AMZ1, ANAPC16, ANKRD13C, ANLN, ANOS1, ANP32A, ANTXR1, ANXA1, ANXA3, AP1S1, AP5M1, APOBEC3B, APOL6, APP, APPL1, ARAP2, ARHGAP19, ARHGAP24, ARHGAP42, ARHGDIB, ARID1A, ARID4B, ARL6IP1, ASPM, ASPN, ATL3, ATP6V1H, ATP7A, ATP8B2, AURKA, AVIL, AZI2, AZIN1, B3GLCT, B4GALT6, B9D1, BACH1, BBIP1, BBS9, BCL2L12, BCL7C, BCLAF1, BICD2, BIRC5, BLOC1S6, BLTP3A, BMPR2, BPGM, BRD10, BRI3BP, BRWD1, BTN3A2, BUB1, BUB1B, C11orf71, C12orf76, C18orf54, C1QTNF3, C1orf226, C3, C3orf38, C4orf36, C6orf62, CACNA2D2, CALML4, CALU, CAPN7, CARD16, CARD6, CARNMT1, CARS1, CASP1, CASP3, CBR4, CCBE1, CCDC150, CCDC171, CCDC18, CCDC183, CCDC28A, CCDC34, CCDC50, CCDC68, CCDC88A, CCL28, CCNA2, CCNB1, CCNB2, CCNC, CCNG2, CCNL2, CD109, CD302, CD44, CDADC1, CDC20, CDC5L, CDCA3, CDK1, CDK6, CDKN1C, CDT1, CDV3, CEMIP2, CENPA, CENPE, CENPF, CENPH, CENPU, CEP128, CEP41, CEP55, CEP63, CEP70, CEP97, CERS6, CFI, CFL1, CHD2, CHIC1, CHST4, CITED2, CKS2, CLDN11, CLDN19, CLMP, CNIH1, CNPY3, COG6, COL4A2, COL6A1, COL6A6, COL8A1, COXFA4L3, CREBRF, CRKL, CRYZL1, CTDSP2, CTH, CTSB, CTSC, CUX1, CXCL12, CXCL5, CXCL8, CXorf38, CYLD, CYP1B1, CYP51A1, DAPK3, DCAF12, DCP2, DCUN1D4, DDAH1, DDIT4, DENND1B, DEPDC1, DEPDC1B, DHX9, DIAPH3, DICER1, DIS3, DLG1, DLGAP5, DMAC2, DNAAF4, DNAJB6, DNAJC16, DNAJC28, DNAJC3, DOCK1, DOCK5, DPCD, DPH6, DST, DTL, DTNA, DTWD2, DUSP19, DUSP3, DUT, DYNC1I2, E2F7, EDEM1, EEF1AKMT2, EFCAB14, EGLN1, EI24, EIF2AK4, EIF2S1, EIF5A, ELL2, EMCN, ENO1, ENSA, ENTPD4, EPB41L3, EPB41L4B, ERAP2, ERC1, ERCC1, ERCC6, ERG28, ERI1, ERI3, ERLIN2, ERMAP, ESYT2, ETNK1, ETS1, EVI2A, EVI5, EXOC5, EXOC6, FAM171A1, FAM199X, FANCD2, FANCI, FBXO22, FBXO25, FBXO33, FBXO45, FBXO5, FBXW11, FCF1, FGD6, FHIP2A, FIBIN, FJX1, FKBP15, FMO4, FOXO3, FOXQ1, FXR1, FYTTD1, G0S2, G3BP1, G6PC2, GABPB2, GADD45B, GALNT1, GALNT3, GALNT4, GALNT5, GAS2L3, GATD3, GBP2, GDAP1, GFPT1, GFRA1, GINS2, GLRB, GMCL1, GNAS, GNG2, GOLT1B, GON7, GPR180, GPR85, GPSM2, GPX1, GPX3, GRAMD1C, GRAPL, GSPT1, GSTCD, GTPBP10, GTSE1, GXYLT1, GXYLT2, H2AC15, H2BC5, H4C14, H4C15, H4C7, HAPSTR1, HAUS5, HAUS6, HBS1L, HEMK2, HEYL, HFE, HIPK2, HLA-DMA, HLA-DRB1, HLA-DRB3, HLA-DRB4, HLA-G, HMG20A, HMGA2, HMMR, HNRNPA3, HNRNPDL, HNRNPH1, HOXA10, HOXA9, HS2ST1, HSD17B2, HSPB6, HSPD1, HTT, HUNK, ICA1L, IDI1, IFT56, IFT57, IFT70A, IGF1, IGFBP5, IGIP, IKBIP, IL13RA1, IL1A, IL1RAP, IL7R, ING3, ING4, INO80B, INPP4B, INSIG1, INTS4, IRS1, ISYNA1, ITCH, ITPRID2, JAK1, JARID2, KANSL3, KAT6B, KCNE3, KCNJ14, KCTD1, KCTD10, KCTD6, KDELR3, KIAA1549L, KIDINS220, KIF14, KIF18B, KIF20A, KIF21A, KIF2C, KIF4A, KIF5B, KLF4, KLHL20, KMT2A, KMT5B, KNL1, KNTC1, KPNA5, LACC1, LANCL1, LAPTM5, LBR, LEPR, LIFR, LIMS3, LIPH, LMAN1, LMNB1, LMO4, LOX, LPGAT1, LPXN, LRATD2, LRRC17, LRRC46, LSM4, LURAP1L, LZIC, LZTFL1, MACROH2A1, MAD2L1, MAN2A1, MAP3K2, MAP3K7, MAP4K5, MAP9, MAPK1IP1L, MAPK6, MAPKAP1, MARCKS, MAZ, MBTD1, MCM10, MDFIC, MED14, MED6, MEF2A, MET, MFAP3, MIA2, MIB1, MINDY2, MLKL, MMAA, MMGT1, MN1, MND1, MNS1, MOCS2, MPHOSPH9, MRAS, MRPS10, MRS2, MSANTD2, MSH4, MTARC2, MTBP, MTIF3, MTMR9, MTR, MTUS1, MVB12A, MXD4, MYBL1, MYL4, MYLIP, MYSM1, NAA40, NABP1, NARS2, NCAPG, NDC80, NDUFAF6, NDUFB7, NDUFC2, NEDD4, NEK2, NELFCD, NEMP1, NEURL1B, NFIA, NFKBIE, NHLRC3, NIPAL1, NMD3, NMT2, NPEPPS, NPL, NQO1, NRBF2, NRP1, NSD2, NT5E, NUF2, NUSAP1, NXPE3, OBSL1, ODF2L, OGFRL1, OLAH, ORMDL1, OSBPL10, OSTM1, OTUB2, OTUD4, OTULINL, PAG1, PAIP1, PALS1, PARD3B, PARD6G, PATZ1, PBDC1, PBK, PBX1, PCBD2, PCDHGA4, PCLAF, PCNP, PCYT1A, PDAP1, PDCD4, PDE1A, PDS5A, PEAK1, PER2, PFDN6, PGAP1, PGBD3, PGRMC1, PHAX, PHF6, PHLDA1, PHTF1, PIGM, PIK3CB, PIK3R3, PIMREG, PLAC8, PLAU, PLEK2, PLEKHA8, PLK4, PLPP3, PNPLA6, PNPLA8, POLI, POLR2E, POLR2J2, PON2, POSTN, PPDPF, PPIP5K2, PPP1R1C, PPP1R3C, PPP2R2A, PPP4R3B, PRKAR2A, PRPF31, PRPF38A, PRR11, PSAT1, PSG6, PSIP1, PSMD10, PTEN, PTGR1, PTGS1, PTK7, PTMA, PTPN4, PTTG1, PTX3, PUS10, PUS7L, PWWP3B, QKI, RAB1B, RAB21, RAB22A, RABGAP1L, RAC2, RAD51AP1, RAP2C, RARB, RASA2, RBBP9, RBFOX2, RBM3, RBM34, RBM41, RBM47, RBM7, RBMS2, RBMS3, RBMX, RCOR3, RFC3, RFPL3, RGL1, RHOA, RIC1, RLIM, RMDN1, RMI1, RMND1, RMND5A, RNF138, RNF32, RNFT1, RPAP3, RPRD1A, RRAS2, RRM2, RSL24D1, RUMY1, RUMY2, RUMY3, RUMY4, RUNX3, RYBP, SACK1D, SAE1, SAMTOR, SAR1A, SC5D, SCYL2, SDCCAG8, SDHC, SEC22A, SEC23A, SEC62, SECISBP2, SELENOH, SEMA3A, SENP2, SERPINB2, SERPINB9, SET, SETDB2, SGO2, SH3GL2, SHCBP1, SHPRH, SIKE1, SIN3A, SIX1, SIX4, SKA1, SKAP2, SLC13A4, SLC1A2, SLC22A17, SLC25A36, SLC26A4, SLC30A5, SLC30A9, SLC35G1, SLC39A11, SLC39A9, SLC44A1, SLC7A14, SLC9A1, SLFN5, SMAGP, SMC4, SMIM14, SMIM8, SMURF2, SNAP23, SNRPA, SNRPN, SNURF, SOD2, SOS2, SP100, SPAG5, SPART, SPC25, SPCS1, SPEG, SPRY1, SPTY2D1, SQLE, SREK1, SREK1IP1, SRSF10, SRSF3, SRSF8, SSB, SSR2, SSR3, SSX2IP, STAT3, STK38, STK4, STMN1, STX16, STX17, STX3, STXBP3, STXBP6, STYX, SUCO, SULF2, SUMF1, SVIP, SYAP1, TAB2, TAF9B, TANC1, TASOR, TBC1D2, TBL1XR1, TCAF1, TCEAL8, TCF4, TCF7L2, TENT5B, TENT5C, TET1, TEX9, TFAM, TFDP2, TFPI2, TGFBR2, THAP2, THBS1, THNSL1, THOC7, THRAP3, THRB, TIA1, TIMP3, TIPRL, TLR4, TMED2, TMEM126A, TMEM132B, TMEM135, TMEM230, TMEM41B, TMEM97, TMF1, TMPO, TMT1A, TMTC4, TNFRSF19, TNPO3, TNRC6B, TOP1, TOP2A, TPX2, TRIM2, TRIM55, TRIP11, TRMT10A, TSPAN13, TSPAN31, TTBK2, TTC19, TTK, TUBGCP2, TULP4, TUSC2, TWIST2, TYMS, TYRP1, U2SURP, UACA, UBASH3B, UBE2C, UBE3A, UBE4A, UBXN7, UFM1, ULK2, URI1, USF3, USP34, UVRAG, VAPA, VEPH1, VEZT, VGLL3, VHL, VMA21, VPS37A, VPS4B, VPS54, VSIR, VWA8, WBP1, WDR91, XPC, XRN1, XYLB, YIPF5, YTHDC2, YWHAZ, ZAR1, ZBTB10, ZBTB18, ZBTB20, ZBTB44, ZC3H11A, ZCCHC24, ZEB1, ZFYVE28, ZMYM2, ZMYND11, ZNF106, ZNF148, ZNF283, ZNF367, ZNF397, ZNF583, ZNF611, ZNF654, ZNF655, ZNF664, ZNF780A, ZNF780B, ZRANB2

Column: ncomms8743-s7.xls-Sheet1-Unnamed_2
Caption: Supplementary Data 6The deregulated genes as detected by microarray after MEG3 and EZH2 downregulation in HF cells and the overlap between the MEG3 and EZH2-dependent genes
Genes (371): AAK1, ABCC9, ACTA2, ACTC1, ACTG2, ADCY4, ADGRD1, ADGRE2, AFTPH, AGO2, AGO4, AIM2, AK1, AKR1E2, ALDH8A1, ANAPC10, ANGPTL1, ANK1, ANKH, ANKRD45, ANO6, AOPEP, AP1S3, APCDD1L, ARID5A, ARID5B, ARL15, ATL2, ATP10A, ATP2A2, AZGP1, B3GNT2, B3GNT5, BACH1, BANK1, BAX, BLTP2, BMPER, BNC2, BTC, C14orf132, C17orf67, C1GALT1, CA12, CASK, CCDC181, CCL2, CCL5, CCNT2, CCSAP, CD58, CD82, CDC20B, CEACAM1, CENPI, CHIC1, CHST15, CLASP1, CLEC16A, CLIC3, CLIC4, CLTB, CLTC, CNKSR3, CNN1, CNNM2, CNNM4, COL16A1, COL5A1, COL7A1, CPEB1, CR1, CR1L, CREM, CSMD2, CSNK1G1, CSPG4, CTIF, CTNNBIP1, CXCL11, CXCL14, CYB5R4, DCLK1, DDI2, DENND4A, DGKE, DIAPH2, DMXL1, DNM2, DSP, EFCAB14, EFHD1, EHBP1, EHD3, ELAPOR2, ELL, ELMOD2, ELOVL5, EMC3, EMP2, EPHB6, EPSTI1, ETV6, EXOC3, FABP3, FAM241A, FBXO41, FGF1, FOLR3, FOXO3, FOXP1, FRA10AC1, FRY, FST, FTSJ1, FYB1, FYN, GAD1, GALNT5, GBF1, GDF11, GJC1, GNA11, GNB1, GP5, GPHRA, GRB14, GSAP, HAPLN3, HBEGF, HELZ2, HERC1, HIPK3, HMOX1, HSD17B6, HSF2, HSPA9, HSPB7, IFI6, IGF1R, IL12A, IL6, IL6ST, IPO11, IQGAP1, IRS2, ISG20, ITFG1, ITGAM, ITPR2, ITSN1, KANSL1, KAT2B, KATNBL1, KCNJ9, KIAA1217, KLF12, KLF2, KLF7, KLHDC10, KPNA4, KRTAP19-1, LAMA4, LAMC2, LAMTOR3, LBH, LDB3, LIMS2, LMTK1, LRFN1, LRRC37A3, LRRC8A, LRRC8D, LRRFIP2, LSM14A, LTBP2, LTBP3, LUC7L3, LUZP1, LYPD3, MAFG, MAMSTR, MBOAT2, MED15, METTL16, MFSD6, MGP, MICAL2, MSL1, MUC1, MX1, MYL9, MYO1B, NANP, NAV1, NDUFB6, NEGR1, NF1, NFASC, NFIB, NID1, NLRC5, NNMT, NPIPB15, NPIPB3, NRDC, NSD1, NTM, NUCLEOLIN, NUDT14, NUDT15, OAS2, OAS3, OCRL, ODF2, OR1J4, OSGIN2, P4HA2, PALLD, PANK3, PAPPA2, PARD3B, PCP4L1, PDE4D, PDLIM4, PDLIM5, PELO, PHF11, PICALM, PITRM1, PJA2, PLCL2, PLEKHA4, PLEKHM1, PODN, POLK, POLR3E, PPM1A, PPP1R3B, PPP3CC, PRDM2, PRKCH, PROSER3, PRR14L, PTHLH, PTPN11, PTPN21, PXYLP1, PYGB, PYGO1, QKI, RAB23, RAB27A, RAD51B, RAP1GAP2, RAPGEFL1, RBM17, RBM6, RHAG, RHBDD1, RHOJ, RIGI, RNASET2, RNF207, RNF40, RSAD2, S1PR1, S1PR2, SAR1B, SCIN, SCN2A, SDAD1, SEMA5A, SETBP1, SFXN5, SGCD, SH3PXD2A, SHOC1, SIAH1, SIK3, SIX4, SKIL, SLC11A2, SLC35D4, SLC35F5, SLC38A12, SLC9A1, SLCO4A1, SMURF1, SNPH, SNRNP27, SNTA1, SNX27, SNX30, SOBP, SOCS4, SOD2, SPIDR, SPOCD1, SPON2, SSH3, SSTR1, ST3GAL1, ST6GALNAC5, STARD10, STEAP3, STK17A, STX2, STX4, SUZ12, SV2A, SYNE2, SYS1, SYTL4, TAFA5, TAGLN, TBX2, TCAIM, TCP11L1, TGFBR1, TGM2, THAP6, THBS1, THG1L, TIMM8A, TK2, TLN1, TMEM115, TMEM217, TMEM50B, TNC, TNFAIP3, TNFAIP6, TNFRSF1B, TNFSF10, TNS1, TOR1AIP2, TRIM69, TRIM73, TRIM74, TRIO, TSHZ3, TSPAN2, TUT4, TYMP, USP31, USP53, UTP25, VSIG1, VSTM4, WAC, WFDC1, WWC3, WWTR1, XAB2, XAF1, XPNPEP3, YWHAH, ZBTB42, ZC3HAV1, ZFP28, ZFYVE9, ZGPAT, ZNF100, ZNF41, ZNF469, ZNF613, ZNF644, ZNF653, ZNF710, ZYX

Column: ncomms8743-s7.xls-Sheet1-Unnamed_3
Caption: Supplementary Data 6The deregulated genes as detected by microarray after MEG3 and EZH2 downregulation in HF cells and the overlap between the MEG3 and EZH2-dependent genes
Genes (523): AARS2, ABCG2, ABL2, ACSF3, ACSL4, ACSL5, ACSS2, ACTR6, ADAMTS5, ADCY7, ADK, ADORA2A, ADRB2, ADSL, AGAP4, AGAP9, AGPAT5, AIFM2, AKAP9, AKNAD1, AKR1A1, AKR1C1, AKR1C2, AKR1C3, ALDH1L1, ALDH5A1, ALG5, AMMECR1, ANGPTL1, ANKEF1, ANKRD12, ANKRD22, AOX1, AP1S3, APH1B, AREG, ARHGAP24, ARHGEF10L, ARL4C, ARRDC3, ASPH, ATPAF1, ATXN2L, ATXN3, B3GALNT1, BBIP1, BEST3, BMP2, BMP2K, BMPR1A, BOLA1, BPGM, BRIX1, BRWD1, BTN3A2, BTN3A3, C12orf76, C6orf141, CAB39L, CAPN15, CAPN7, CAPS2, CARD16, CASP1, CASP4, CASP8AP2, CCBE1, CCDC171, CCDC18, CCDC88A, CCL28, CCN4, CCND2, CCNF, CCNG2, CCPG1, CD163L1, CD24, CD300LB, CDC23, CDH18, CDK13, CDK15, CDKL3, CDT1, CELA2A, CELF2, CENPF, CENPQ, CEP128, CEP135, CEP152, CEP162, CEP70, CFAP157, CFAP263, CFAP299, CFHR2, CHFR, CIP2A, CKAP2, CLCN5, CLDN11, CLEC16A, CNOT2, CNTRL, COL4A5, COMMD1, COMMD2, COPA, COXFA4L3, CSF2, CSRNP3, CTH, CTSC, CTSS, CTTNBP2, CXCL10, CXCL8, CYP1B1, CYP2R1, CYP3A5, CYP4V2, DCAF12, DCAF13, DCBLD1, DCUN1D1, DDAH1, DDIT4, DEMA1, DEPDC1, DEPDC1B, DHFR2, DHRS2, DIS3L2, DLL1, DLX1, DNAAF4, DNAI4, DNAL1, DOK3, DPM1, DPY19L2, DPY19L4, DTNA, DVL3, DYNLT2, DZIP3, ECE2, EDRF1, EEA1, EGFR, EMCN, ENO4, EPCAM, EPSTI1, ERLIN2, ERO1A, ESCO2, ESR1, ETFBKMT, ETNK1, ETS1, EVI2A, EVI2B, EXOSC6, F2RL1, F2RL2, FAM120C, FAM169A, FAM184A, FANCF, FBXO16, FHDC1, FIGN, FLRT3, FNBP4, FOCAD, FOXO3, FOXQ1, FSD1L, GALC, GBP4, GCFC2, GCOM1, GDPD1, GIGYF2, GJA5, GLYR1, GNG4, GNRH1, GPAT4, GPATCH2, GPATCH2L, GPC3, GPM6B, GPR155, GPR85, GPX7, GRIK2, GRIPAP1, GTF3C1, GTPBP10, GUCA1B, H2AX, H4C5, HACE1, HADHA, HAPSTR1, HDAC3, HGF, HINT1, HLA-DPA1, HMGCS1, HMMR, HNRNPA1, HNRNPA1L2, HNRNPLL, HOXA1, HOXA3, HS2ST1, HSD11B1, HSPA4L, IDI1, IGF2BP3, IGSF22, IKBIP, IL1RAP, IL22RA1, IL6R, INSIG1, INTS4, IPMK, IQCE, IREB2, IRS1, ITFG1, ITGA6, ITSN1, IVL, KCNE4, KCNJ2, KDM4D, KIF22, KIF9, KLC2, KLHL15, KMT2C, KPNA5, LAMB1, LAMP1, LAPTM5, LAX1, LGR4, LHX4, LLPH, LMLN, LMO2, LNPEP, LONRF3, LRATD2, LRRC17, LRRC41, LRRCC1, LRRIQ3, LSM3, LURAP1L, LYRM2, MAL2, MAML3, MAP3K13, MAP4K4, MAP9, MAPK8, MARCHF8, MCL1, MCTP1, MDM2, MEAK7, MED28, MED8, METTL21A, MIA2, MICU3, MIGA1, MINDY3, MIPOL1, MIS18BP1, MMP1, MMP16, MMP9, MMRN2, MOB3B, MOSMO, MPZL2, MR1, MRPL30, MRS2, MSH5, MSMO1, MYL4, MYRIP, MYSM1, NAF1, NAP1L5, NAPB, NBPF8, NECTIN1, NEK6, NHLRC3, NLGN1, NRG1, NRP1, NUCKS1, NUP58, NXPE3, ODF2L, OGFRL1, PAG1, PAIP1, PARD6B, PCDH17, PCLO, PCNX4, PDCD4, PDCD5, PDE11A, PDE5A, PDE6D, PDXDC1, PDZRN3, PGAP1, PGD, PHACTR1, PHF10, PHF7, PHLDA1, PIK3IP1, PIR, PKIA, PLAU, PLK2, PLSCR4, PMAIP1, POLR3C, POM121L2, PPIG, PPP1R1C, PPP2R1B, PPP4R4, PRAG1, PRKAA1, PRPF40A, PTCD1, PTGS1, PTPRF, RAB11FIP1, RAB21, RAD54B, RALGAPA2, RAPGEF2, RASEF, RASGRF2, RASGRP3, RBL1, RBM7, RBMS3, RECK, REL, REXO2, RFC3, RGS8, RHBDL2, RICTOR, RIT1, RNF138, RP2, RPL35A, RPS27, RPS6KA6, RSKR, RTKN2, RUNX1T1, RXFP1, SAMHD1, SAPCD1, SCAPER, SCML1, SCRN3, SEMA3A, SENP6, SERBP1, SERF2, SERPINB2, SERPINB9, SGSM3, SH2D3A, SH3BP4, SLC10A7, SLC16A6, SLC18B1, SLC25A10, SLC25A36, SLC2A13, SLC38A4, SLC39A8, SLC5A11, SLC6A15, SLC6A2, SLC7A11, SLITRK4, SMAD3, SMCO3, SMIM43, SNX14, SNX6, SP110, SPAG9, SPCS1, SPECC1L, SPG7, SPP1, SRARP, SREK1, SRSF3, SRXN1, SSBP2, STC2, STK3, STRN, STXBP4, STYK1, SUCO, SUGCT, SVIP, TAF1, TAF9B, TAMM41, TASOR2, TBC1D31, TDRD3, TDRKH, TEX9, TFPI, THBD, TIPRL, TJP2, TKT, TLR3, TMEM107, TMEM126B, TMEM144, TMEM174, TMEM182, TMEM254, TMEM71, TMEM80, TMEM94, TMT1A, TMTC3, TNFRSF19, TNFSF10, TOX, TPR, TREML4, TRIM16, TRIM23, TRMT10A, TTC12, TTLL11, UACA, UBE2D1, UBE2K, UBR3, UGCG, UHMK1, UNKL, UPB1, USP12, USP40, VAPB, VEPH1, VPS13A, VPS13D, VPS4B, WDR4, WDTC1, WRNIP1, WWOX, WWP2, YARS1, ZBED8L, ZBTB41, ZFHX3, ZMYM5, ZNF207, ZNF225, ZNF230, ZNF253, ZNF273, ZNF283, ZNF316, ZNF395, ZNF396, ZNF442, ZNF471, ZNF493, ZNF546, ZNF568, ZNF571, ZNF589, ZNF596, ZNF608, ZNF610, ZNF624, ZNF626, ZNF678, ZNF681, ZNF682, ZNF721, ZNF75D, ZNF792, ZNF91

Column: ncomms8743-s7.xls-Sheet1-Unnamed_5
Caption: Supplementary Data 6The deregulated genes as detected by microarray after MEG3 and EZH2 downregulation in HF cells and the overlap between the MEG3 and EZH2-dependent genes
Genes (115): AAK1, ACTC1, ACTG2, ADGRD1, AGO2, AGO4, ANAPC10, ANK1, ANKH, APCDD1L, ARID5A, ARID5B, ATP10A, ATP2A2, B3GNT2, BLTP2, BMPER, CA12, CASK, CHST15, CLTC, CNN1, COL16A1, COL5A1, COL7A1, CTIF, CYB5R4, DGKE, DSP, EFHD1, EHD3, EMP2, EPSTI1, FABP3, FGF1, FOLR3, FOXO3, FRY, FST, GAD1, GDF11, GNB1, HERC1, HIPK3, HMOX1, HSD17B6, HSPB7, IFI6, IL6ST, IPO11, KPNA4, LAMTOR3, LBH, LDB3, LIMS2, LSM14A, METTL16, MFSD6, MX1, NEGR1, NFASC, NID1, NTM, NUDT15, OAS2, OSGIN2, P4HA2, PANK3, PHF11, PODN, POLR3E, PRDM2, PTPN21, PXYLP1, QKI, RAB27A, RHBDD1, RHOJ, RIGI, SAR1B, SCIN, SEMA5A, SH3PXD2A, SIK3, SLC11A2, SMURF1, SNRNP27, SNX30, SOBP, SOCS4, SPOCD1, SSTR1, ST6GALNAC5, STX2, STX4, SV2A, SYS1, SYTL4, TAFA5, TAGLN, TCAIM, TGFBR1, TGM2, THG1L, TK2, TMEM50B, TNC, VSTM4, WFDC1, XAF1, YWHAH, ZC3HAV1, ZFYVE9, ZNF710, ZYX

Column: ncomms8743-s7.xls-Sheet1-Unnamed_6
Caption: Supplementary Data 6The deregulated genes as detected by microarray after MEG3 and EZH2 downregulation in HF cells and the overlap between the MEG3 and EZH2-dependent genes
Genes (97): AKR1C3, ARHGAP24, BBIP1, BPGM, BRWD1, BTN3A2, C12orf76, CAPN7, CARD16, CASP1, CCBE1, CCDC171, CCDC18, CCDC88A, CCL28, CCNG2, CDT1, CENPF, CEP128, CEP70, CLDN11, COXFA4L3, CTH, CTSC, CXCL8, CYP1B1, DCAF12, DDAH1, DDIT4, DEPDC1, DEPDC1B, DNAAF4, DTNA, EMCN, ERLIN2, ETNK1, ETS1, EVI2A, FOXO3, FOXQ1, GPR85, GTPBP10, HAPSTR1, HMMR, HS2ST1, IDI1, IKBIP, IL1RAP, INSIG1, INTS4, IRS1, KPNA5, LAPTM5, LRATD2, LRRC17, LURAP1L, MAP9, MIA2, MRS2, MYL4, MYSM1, NHLRC3, NRP1, NXPE3, ODF2L, OGFRL1, PAG1, PAIP1, PDCD4, PGAP1, PHLDA1, PLAU, PPP1R1C, PTGS1, RAB21, RBM7, RBMS3, RFC3, RNF138, SEMA3A, SERPINB2, SERPINB9, SLC25A36, SPCS1, SREK1, SUCO, SVIP, TAF9B, TEX9, TIPRL, TMT1A, TNFRSF19, TRMT10A, UACA, VEPH1, VPS4B, ZNF283
